Paper: PMC10786948 (part 1 of 4)
Gene lists read by software from the paper's tables and supplementary files (Rummagene). Names were converted to human gene symbols, whatever the organism studied; row order is not kept.

Column: 41467_2023_40408_MOESM6_ESM.xlsx-Figure_3c-Figure_3c
Caption: Source Data
Genes (29): CHD4, CREBBP, DMAP1, ELP2, ELP4, ELP5, ELP6, EP400, EZH2, GPS2, HAT1, HMG20B, KANSL2, KAT7, KAT8, KDM1A, KDM3B, KDM4A, KDM5C, OGT, SETDB1, SUPT20H, SUPT7L, TADA1, TADA2B, TAF10, TAF6L, YEATS2, ZZZ3

Column: 41467_2023_40408_MOESM6_ESM.xlsx-Figure_3f-Figure_3f
Caption: Source Data
Genes (414): AARS1, ABCA10, ACTA1, ACTB, ACTBL2, ACTG1, ACTN1, ACTN4, ACTR2, ACTR3, ADAMTS9, ADH5, AHCY, AHNAK, AHSA1, AKR1B1, ALDH9A1, ALDOA, ALDOC, ALYREF, ANGPTL2, ANP32A, ANP32B, ANXA1, ANXA2, APEX1, APOA1, APOA2, APP, ARF1, ARF4, ARHGDIA, ARPC2, ARPC3, ARPC4, ATIC, B2M, BANF1, BASP1, BLVRB, BTF3L4, C1QBP, C2CD3, CACYBP, CALD1, CALM1, CALR, CALU, CAND1, CAP1, CAPG, CAPN2, CAPNS1, CAPZB, CARD11, CAT, CBR1, CCN1, CCT2, CCT3, CCT4, CCT5, CCT6A, CCT7, CCT8, CDC37, CDC42, CDV3, CFB, CFI, CFL1, CLIC1, CLIC4, CLTC, COL1A2, COL6A2, CORO1C, COTL1, CRYZL1, CSE1L, CSRP1, CST3, CSTB, CTSB, CTSD, CUTA, CXCL5, DBI, DDX39B, DENR, DNAH8, DRC8, DYNC1H1, DYNLL1, ECM1, EEF1B2, EEF1D, EEF1G, EEF2, EGF, EIF1, EIF2S1, EIF2S2, EIF2S3, EIF3A, EIF3F, EIF3G, EIF3H, EIF3M, EIF4A1, EIF4B, EIF4H, EIF5A, EIF6, ENO1, EPRS1, ERH, ETF1, EZR, FABP5, FASN, FGG, FH, FKBP1A, FKBP4, FLNA, FLNB, FLNC, FN1, FSCN1, FSTL1, FUBP1, FUS, G6PD, GANAB, GAPDH, GBE1, GBP1, GDI1, GDI2, GLO1, GLRX3, GNB4, GOT1, GPC1, GPI, GSTO1, GSTP1, H2BC13, H4C9, HARS1, HDGF, HINT1, HMGA1, HMGB1, HMGN1, HNRNPA1, HNRNPA2B1, HNRNPA3, HNRNPAB, HNRNPC, HNRNPD, HNRNPDL, HNRNPH1, HNRNPK, HNRNPL, HP, HPRT1, HPX, HSP90AA1, HSP90AB1, HSP90B1, HSPA1A, HSPA4, HSPA5, HSPA8, HSPA9, HSPB1, HSPD1, HSPE1, HSPH1, IDH1, ILF2, INS, IPO5, IQGAP1, ITGA11, ITIH4, ITPR2, KDM3B, KHDRBS1, KPNB1, KRT1, KRT9, LAMC1, LASP1, LDHA, LDHB, LGALS1, LGALS3, LGALS3BP, LMNA, LSM8, MAP3K11, MAP4, MAPKAP1, MARCKS, MDH1, MDH2, MSN, MT2A, MTHFD1, MYL12A, NAA15, NACA, NAMPT, NANS, NAP1L1, NAP1L4, NIBAN1, NID2, NME1, NME2, NONO, NPC2, NPEPPS, NPM1, NQO1, NUCB1, NUCKS1, NUCLEOLIN, NUDC, NUTF2, OXA1L, P4HB, PA2G4, PABPC1, PAICS, PARK7, PCMT1, PCOLCE, PDAP1, PDCD5, PDIA3, PDIA4, PDIA6, PEA15, PEBP1, PEPD, PFDN5, PFN1, PGAM1, PGD, PGK1, PIAS4, PKM, PLAU, PLEC, PLEKHD1, PLIN3, PLS3, PLTP, PNP, PPIA, PPIB, PPP1CB, PPP2CA, PPP2R1A, PRDX1, PRDX2, PRDX3, PRDX5, PRDX6, PRKCSH, PSAP, PSAT1, PSMA6, PSMA7, PSMB5, PSMB7, PSMC5, PSME1, PSME2, PTBP1, PTGR1, PTMA, PTMS, PTX3, PYGL, QSOX1, RACK1, RAD23B, RAN, RAP1A, RBM8A, RBMX, RCN1, RNH1, RPL10A, RPL13, RPL14, RPL17, RPL18, RPL19, RPL3, RPL30, RPL34, RPL5, RPL6, RPL7A, RPL9, RPLP1, RPLP2, RPS10, RPS11, RPS12, RPS13, RPS14, RPS15A, RPS17, RPS18, RPS19, RPS2, RPS20, RPS21, RPS24, RPS26, RPS28, RPS3, RPS3A, RPS4X, RPS6, RPS6KA3, RPS7, RPS8, RPSA, RRBP1, S100A11, SAE1, SERBP1, SERPINE1, SERPINE2, SERPINH1, SET, SFPQ, SH3BGRL3, SNX5, SOD1, SPARC, SPTAN1, SPTBN1, SRP14, SSB, STC2, STIP1, STMN1, SUMO4, SYNCRIP, TAF15, TAGLN2, TALDO1, TARS1, TBCA, TCP1, TDRD7, TF, TGFBI, TIMP1, TIMP2, TKT, TLN1, TMSB4X, TPD52L2, TPI1, TPM3, TPM4, TPT1, TRIM28, TSN, TUBA1B, TUBA1C, TUBB, TUBB4B, TUBB8, TWF1, TXN, TXNDC5, TXNRD1, UAP1, UBA1, UBA52, UBE2V2, UCHL1, UGDH, UGP2, UNC79, VASN, VCL, VCP, VIM, VPS35, WARS1, WDR1, XPO1, XRCC5, XRCC6, YBX1, YWHAB, YWHAE, YWHAG, YWHAH, YWHAQ, YWHAZ, ZBTB14

Column: 41467_2023_40408_MOESM6_ESM.xlsx-Figure_3j-Figure_3j
Caption: Source Data
Genes (8): DHCR7, IDH1, IDH2, MDH1, MDH2, NUDT1, NUDT14, NUDT4

Column: 41467_2023_40408_MOESM6_ESM.xlsx-Supplementary_Figure_1b-Unnamed_1
Caption: Source Data
Genes (208): ADARB2, AFF3, AGO2, AHSG, AJAP1, AKAP19, ANKRD10, ANKRD44, ANO8, ANP32B, APC2, ARHGAP15, ARHGDIB, ARHGEF3, ARID4B, ARL11, ASCL1, ASPA, ATG13, ATG7, ATP10D, BCAN, BCAT1, BICC1, BIN2, C11orf21, C16orf54, CADM1, CALCRL, CAMK1D, CAMTA1, CAPN2, CASP1, CD53, CD79B, CDH19, CELF2, CHLSN, CHRNA6, CHST11, CNIH3, CNTN6, COL18A1, COL26A1, CPEB3, CRISPLD2, CTCFL, CTNNA1, CTSS, CUL3, CUX1, CXCL10, CXXC4, CXXC5, CYBC1, CYTH1, DAPP1, DEGS2, DENND2B, DIP2C, DYSF, EHMT2, EIF4E3, ERI3, ERMAP, ESRRG, F2RL3, FBLN5, FBXO21, FCHO1, FGGY, FOXD2, FOXI1, FOXP4, FRMD4A, GALNT2, GCNT2, GCSAML, GFAP, GIMAP6, GIMAP8, GLRX, GNA12, GPR37L1, GRIN2B, GRM5, GULP1, GZMA, HCLS1, HLX, HPDL, ICAM2, IFT122, INO80D, INPP5D, IQSEC3, ITGA7, ITGB8, KCTD7, KIAA1191, KLHL24, KLHL6, LAG3, LCP2, LILRA2, LIPC, LRG1, LTBP2, LY96, MALSU1, MAML3, MAN1A1, MAT2B, MBP, MCC, MCEMP1, MGRN1, MLIP, MOB3A, MORN3, MPZ, MS4A6A, MS4A7, MYH10, NAGK, NAT1, NCKAP1L, NCOA1, NCS1, OR56B1, P2RX3, PAOX, PAPSS2, PARVG, PBX2, PBX4, PCDH10, PEBP4, PHF11, PIK3CG, PPP1R1C, PPP2R2B, PPP3CC, PRDM16, PRKN, PRRT1, PRSS55, PSMB8, PTPRC, PTPRG, PTPRN2, PXDC1, RAC1, RAPGEF1, RASA3, RASGEF1C, RASSF2, RCBTB2, RIOX2, RIPK1, RNF144A, RPTOR, RSPH6A, SCCPDH, SCML4, SH2D3C, SH3RF3, SIRPB2, SKI, SKIDA1, SLAMF1, SLAMF7, SLC12A8, SLC39A11, SLC6A3, SLC9A3, SMAD3, SORBS2, SOX7, SPAG9, SPATA2, SRCIN1, SRFBP1, SRSF7, SUN2, SYNE3, TAFA5, TAGAP, TBCK, TESPA1, TFAP2A, TFAP2B, TMEFF2, TMPRSS5, TNF, TNFAIP8, TNKS, UBE4B, USP54, VSIR, XXYLT1, ZBTB16, ZC3H12D, ZC3H3, ZEB2, ZNF507, ZNF536, ZNF609

Column: 41467_2023_40408_MOESM6_ESM.xlsx-Figure_4g-Figure_4g
Caption: Source Data
Genes (55): ALOX5, ALOX5AP, BLCAP, CAMTA1, CCDC88B, CCDC88C, CDK5RAP2, CORO1A, DLC1, DOCK4, DOK3, GIMAP4, HELZ2, HRH2, IL10RA, LDLR, LDLRAD4, LDLRAP1, LMNA, LMO2, LRRC8C, LTBP4, MAN1C1, MAP4K1, MIDEAS, MROH8, NINJ2, P2RY8, PALD1, PISD, PRKCB, PRKCE, PTGS1, PTK2B, RASGRP2, SEL1L3, SERINC2, SFMBT2, SLC8B1, SNX10, SPRN, STMN1, STX2, TBC1D25, TCF7L1, TMEM223, TPCN1, TTC7A, TWF2, UCP2, VAV1, WFS1, ZBTB21, ZNF500, ZNFX1

Column: 41467_2023_40408_MOESM6_ESM.xlsx-Supplementary_Figure_2c-Supplementary_Figure_2c; 41467_2023_40408_MOESM4_ESM.xlsx-3-Unnamed_1
Caption: Source Data
Genes (795): ABCA7, ABCB4, ABCC3, ABCG1, ABHD6, ABHD8, ABI3, ABR, ACP2, ACP5, ACRBP, ACSL5, ADA2, ADAM28, ADAMTSL3, ADAP2, ADCY7, ADGRA2, ADORA3, AKAP7, AKNA, AKR1B1, ALDH1A3, ALDH2, ALKBH2, ALOX5, ALOX5AP, AMPD3, ANGPTL2, ANKRD13B, ANKRD37, ANKS1A, ANKS3, ANO2, AOAH, AP1B1, APBB1IP, APOBR, APOC1, APOE, ARC, ARHGAP22, ARHGAP25, ARHGAP27, ARHGAP30, ARHGAP45, ARHGAP9, ARHGDIB, ARHGEF28, ARHGEF3, ARID3A, ARID5B, ARL5A, ARRB1, ARRB2, ASAH1, ASPA, ASPHD2, ATF3, ATP5MC3, ATP6V0B, B3GALT2, B4GALNT4, B4GALT6, BAD, BBOF1, BCL9L, BCS1L, BHLHE41, BIN2, BLCAP, BST1, BTBD6, BTK, C1QA, C1QB, C1QC, C1orf162, C1orf198, C1orf54, C2CD2L, C3, C3AR1, C5AR2, C6orf136, CAB39, CAMK1D, CAMTA1, CAPG, CARD11, CARD9, CASP10, CASP8, CASS4, CCDC146, CCDC59, CCDC69, CCDC88B, CCDC88C, CCL18, CCN2, CCNB1IP1, CCR5, CD163L1, CD300A, CD300C, CD300LF, CD302, CD37, CD4, CD48, CD53, CD84, CDC42EP5, CDC42SE2, CDH1, CDK5RAP2, CDKN2C, CDT1, CEP95, CFAP210, CFAP44, CHIT1, CHN2, CHST11, CIZ1, CLDN1, CLEC12A, CLEC16A, CLIC2, CLIP2, CMIP, CMKLR1, CMTM4, CNN1, CNN3, COL16A1, COL21A1, COL4A3, COL4A4, COPG1, CORO1A, CORO2B, CPM, CPVL, CRACDL, CREB5, CRIM1, CSF1R, CSF2RA, CSF3R, CSPG4, CSTA, CTSB, CTSH, CTSS, CWC22, CXCL14, CYB5D2, CYBB, CYBC1, CYFIP1, CYP19A1, CYP2S1, CYRIB, CYTH1, CYTH4, DAB1, DAB2, DAGLB, DAPK1, DAPK3, DCAF12, DCDC2, DCUN1D3, DDIT3, DEF6, DENND1C, DENND2D, DENND3, DIO2, DLC1, DNAJB1, DNAJB5, DNAJC2, DNASE2, DNM2, DOCK2, DOCK4, DOCK8, DOK3, DONSON, DPEP2, DTX3, DUSP16, DUSP23, DUSP8, DYNC2I1, DYSF, E2F3, EBF4, ELF4, EMP1, ENAH, ENO2, ENTPD2, EOGT, EPB41, EPHB6, EPS8L2, ERBB3, ERF, ESPN, ESRRA, ETS1, ETV5, EVC2, EVI2A, EVI2B, EXTL1, FAM184A, FAM78A, FAM78B, FASTKD1, FBLN5, FBP1, FBXO41, FCER1G, FCGR2A, FCGR3A, FCHO1, FCRLB, FECH, FER, FERMT3, FFAR4, FGD3, FKBP14, FKBP7, FLI1, FLNA, FMR1, FNTB, FOSL1, FOXC1, FOXM1, FPR3, FSCN1, FUCA1, FUS, FXYD7, FYB1, GAB3, GBGT1, GBP1, GBP5, GDAP2, GDE1, GEM, GFRA3, GGA2, GIMAP1, GIMAP2, GIMAP4, GIMAP6, GIMAP7, GIMAP8, GIT2, GJC1, GLDN, GMIP, GNAI3, GNGT2, GNL1, GPBP1, GPR132, GPR162, GPR173, GPR34, GPR65, GPR82, GPSM1, GPSM3, GPX1, GRAMD1B, GRAP, GRAP2, GRB2, GRK2, GRK3, GSDME, GSR, GSTA4, H2BC11, H3-3B, HAVCR2, HCK, HCLS1, HELZ2, HERC6, HERPUD1, HEXA, HEY2, HHEX, HIRIP3, HLA-DMB, HLA-DPA1, HLA-DQB2, HMGB1, HNMT, HNRNPA1, HNRNPA3, HNRNPD, HNRNPDL, HNRNPM, HNRNPU, HRH2, HSPA6, HSPH1, HVCN1, ID4, IFI35, IFIH1, IFT88, IGF2, IGFBP2, IGSF6, IGSF9B, IKZF3, IL10RA, IL13RA1, IL15RA, IL17RA, IL18, IL2RA, IL2RG, IL7R, ILDR2, ILK, ILKAP, IMPA2, INPP4B, INPP5D, INSIG1, IPO13, IQCN, IQSEC2, IRAG2, IRF5, ISG15, ISG20, ITGA3, ITGAL, ITGAM, ITGB2, ITGB5, ITPR2, JPT1, JUN, JUND, KATNB1, KBTBD2, KCNAB2, KCNJ5, KCNMA1, KCNQ3, KHDRBS1, KLF10, KLF6, KLK7, KPNA3, KYNU, LAIR1, LAPTM5, LAT2, LCAT, LCP1, LDLR, LDLRAD4, LDLRAP1, LGALS3BP, LGALS9, LILRA1, LILRA2, LILRA4, LILRB4, LILRB5, LIMK1, LMNA, LMO2, LONRF1, LPAR5, LPXN, LRCH4, LRFN5, LRRC24, LRRC25, LRRC75B, LRRC8C, LRRCC1, LRRFIP1, LSM10, LTA4H, LTB, LTBP4, LURAP1L, LYL1, LYZ, MAD2L2, MAFB, MAFF, MAMDC4, MAN1C1, MANEAL, MAP4K1, MAPKAPK3, MCF2L, MCM7, MCMBP, MCRIP1, MCTP2, MED17, MEF2A, MERTK, METRN, MFGE8, MFNG, MGAT1, MGAT4A, MGAT5B, MGME1, MGST2, MIDEAS, MLLT1, MLLT3, MMP9, MNS1, MOK, MROH8, MRTFA, MS4A14, MS4A4A, MS4A4E, MS4A6A, MSI2, MT-CO1, MT-CO3, MTSS2, MUC3A, MYADM, MYO16, MYO1F, MYO7A, NAGK, NAGPA, NASP, NCBP3, NCF1, NCF2, NCF4, NCKAP1L, NDUFA8, NDUFAF8, NFAM1, NFIB, NFIX, NINJ2, NIPAL2, NIT2, NLGN2, NOS2, NPC2, NPIPA7, NPL, NREP, NRROS, NRXN1, NT5C3A, NT5DC1, NUAK1, NUCKS1, NUDT11, OGA, ORAI2, OSBPL3, OSCAR, OSTF1, OTULINL, OXTR, P2RY13, P2RY8, PAK1, PALD1, PAQR6, PARP10, PARP6, PARP8, PARVB, PARVG, PATL1, PCED1B, PCID2, PDE7A, PDGFRB, PECAM1, PENK, PER3, PEX5, PGBD1, PHAF1, PHC1, PHEX, PHGDH, PICALM, PIGV, PIK3AP1, PIK3CD, PIK3R5, PILRA, PISD, PLA2G15, PLBD1, PLCB2, PLCG2, PLEKHG3, PLXDC2, PLXNC1, PLXND1, PNKD, PPARGC1B, PPP1R15A, PPP1R16B, PPP1R21, PPP6R1, PRAG1, PRAM1, PRC1, PRKCB, PRKCD, PRKCE, PRMT2, PROCR, PRR15, PRTFDC1, PSD4, PSIP1, PSME1, PSPC1, PTAFR, PTBP3, PTGS1, PTK2B, PTMS, PTPMT1, PTPN18, PTPN6, PTPRC, PTPRF, PUF60, PWP1, PYCARD, RAB15, RAB29, RAB37, RAPH1, RARRES2, RASAL3, RASD1, RASGEF1C, RASGRP2, RASGRP4, RASSF2, RASSF3, RBBP6, RBBP8, RBM47, RBMX, RBMXL1, RBP4, RC3H1, RCSD1, REEP4, RETSAT, RGS11, RGS19, RHBDF1, RHBDF2, RIN3, RNASE2, RNASE6, RNF141, RNF166, RNF44, ROR2, RPS6KA1, RSRC2, RTCB, RTN1, S100A1, SAP30BP, SASH3, SCAMP2, SCARB1, SCIMP, SCIN, SCUBE1, SDCBP, SDSL, SEL1L3, SELP, SELPLG, SEMA6D, SEPTIN6, SERINC2, SERPINA1, SERPINE2, SFMBT2, SFPQ, SGSH, SH3BP1, SH3GLB2, SH3TC1, SIGLEC10, SIGLEC8, SIGLEC9, SIRPA, SIRPB2, SKAP1, SKAP2, SLA, SLAMF6, SLC11A1, SLC18B1, SLC1A3, SLC22A17, SLC23A2, SLC29A3, SLC2A4RG, SLC31A1, SLC35B4, SLC35F6, SLC37A2, SLC38A12, SLC40A1, SLC43A2, SLC46A1, SLC4A11, SLC5A9, SLC6A6, SLC6A8, SLC75A1, SLC7A6, SLC7A7, SLC8A1, SLC8B1, SLC9A7, SLCO2A1, SLCO2B1, SLFN13, SMAD7, SMARCA1, SMARCD3, SNAPC5, SNX1, SNX10, SNX20, SORL1, SP2, SPAG8, SPI1, SPN, SPNS2, SPRN, SRF, SRSF3, SSBP2, SSC5D, SSH2, SSR3, ST14, ST6GAL1, ST8SIA4, STAC3, STAG3, STEAP3, STMN1, STMN3, STX2, STXBP2, SULT1C4, SUSD6, SVIL, SYK, SYMPK, SYNGR2, SYT6, TANGO2, TARBP2, TBC1D10C, TBC1D16, TBC1D17, TBC1D25, TBXAS1, TCEAL7, TCF7L1, TENT5A, TFEC, TGFA, TGFB1I1, THBS3, THEMIS2, THG1L, TIPE2, TLR2, TLR4, TLR5, TLR6, TLR7, TLR8, TMC6, TMC8, TMEM119, TMEM127, TMEM167A, TMEM223, TMEM250, TMEM268, TMEM51, TMEM63B, TMEM71, TMEM86A, TNC, TNFAIP2, TNFRSF10C, TNFRSF1B, TOR2A, TP63, TPCN1, TPST2, TRABD, TRAF3IP3, TRAPPC14, TREM2, TRPM2, TSC22D2, TSPAN14, TSPAN15, TTC7A, TTC9, TUBA1A, TWF2, TYMS, TYROBP, UBE3A, UCN2, UCP2, ULBP2, UNC119, USE1, USP11, VAMP8, VASH1, VAV1, VIM, VPS53, VSIG4, VSIR, WAS, WDFY4, WDR25, WDR77, WDR81, WDR90, WFS1, WNT5A, XKR4, YJU2, YPEL2, YTHDC1, ZBTB18, ZBTB21, ZBTB7B, ZC4H2, ZCCHC3, ZNF263, ZNF274, ZNF334, ZNF385A, ZNF385C, ZNF467, ZNF500, ZNF544, ZNF704, ZNF845, ZNFX1

Column: 41467_2023_40408_MOESM6_ESM.xlsx-Supplementary_Figure_2d-Supplementary_Figure_2d
Caption: Source Data
Genes (22): APOC1, APOE, CXCR4, EGR1, ETS1, HDAC1, HDAC2, IRF5, JUN, KDM3A, NCAM1, NFATC4, NPAS3, NR2F1, NR2F2, PHF21A, PTPRC, SOX10, SOX2, SOX6, TERF1, YY1

Column: 41467_2023_40408_MOESM6_ESM.xlsx-Supplementary_Figure_12d-Supplementary_Figure_12d
Caption: Source Data
Genes (567): AAK1, AARS1, ABHD11, ABI3, ACAP1, ACKR2, ACO2, ACRBP, ADA2, ADCY4, ADCY7, ADHFE1, ADNP, AKNA, AKR1B1, AKR1C1, AKR1C2, ALDH2, ALKBH2, ALOX5, AMPD3, ANKH, ANKRD13B, ANLN, AOAH, AP1B1, AP3M2, APOE, ARAP1, ARHGAP15, ARHGAP18, ARHGAP30, ARHGAP4, ARHGAP45, ARHGDIB, ARHGEF28, ARL15, ARL3, ARMCX1, ARRB2, ARSL, ASPA, ATXN3, B4GALNT4, BAD, BASP1, BCCIP, BCS1L, BIRC3, BLCAP, BMP4, BNC2, BRD3, BTK, C14orf93, C19orf44, C1QA, C1QC, C1orf198, C1orf54, C3, C3AR1, CACUL1, CAMKK2, CAPG, CARD11, CASP10, CBR3, CCDC121, CCDC149, CCDC69, CCDC71L, CCDC88B, CCDC88C, CCL5, CCN2, CD163L1, CD27, CD300A, CD300C, CD3E, CD4, CD48, CD53, CD69, CD7, CD84, CD9, CD96, CDC42EP4, CDC42SE2, CDH13, CDH2, CDH6, CDKN2C, CEP70, CEP95, CETP, CGNL1, CHD5, CHN2, CHST11, CIZ1, CLIC2, CLIC6, CLIP2, CMIP, CMKLR1, CNN1, CNN3, CNPY3, COL16A1, COL4A1, COL4A3, CORO1A, CORO2B, COX16, CPM, CPVL, CREB5, CREG1, CRIM1, CRY1, CSF1R, CSF2RA, CSRP1, CST7, CTCF, CTSB, CTSH, CTSS, CWF19L2, CXCR4, CYBA, CYP2U1, CYTH1, CYTIP, DAB1, DAB2, DAGLB, DCTN2, DDHD2, DENND2D, DLG3, DMAC2L, DNAJB2, DNAJC5, DOCK11, DOCK2, DPF2, DRD2, DSE, DSP, DTX3, DUSP16, DUSP8, DYNC2I1, DYSF, DZIP1, EFEMP1, EID1, ENO2, EOGT, EPHB6, ERBB2, ERBB3, ESPN, EVC2, EVL, FAAH, FADS1, FAH, FAM20A, FAM78B, FBXO41, FCGRT, FER, FERMT3, FGD2, FGD3, FKBP11, FNTB, FOXM1, FPR1, FXYD1, GAA, GABPB2, GABRE, GABRQ, GALNT1, GDPD5, GMFG, GMIP, GNRH1, GPBP1, GPR132, GPR34, GPSM1, GPSM3, GPX1, GRAMD1A, GRAP, GRB2, GRK2, GTF2IRD2B, GXYLT1, GYPC, H2AZ2, HAVCR2, HCK, HCLS1, HIRIP3, HLA-E, HLX, HMGB1, HNRNPH3, HNRNPU, HR, HTRA3, IGFBP2, IGSF9B, IKZF3, IL13RA1, IL15RA, IL18, IL1R1, IL2RA, IL2RB, IL2RG, ILK, IQCN, IQGAP3, IQSEC2, IRF5, IRX1, ISLR, ITGAL, ITGB2, ITGB4, ITGB5, ITM2B, ITPR2, JCAD, JPT1, JUP, KANK2, KAT7, KCNAB2, KCNH8, KDM1A, KHK, KIAA1328, KIAA1614, LCP1, LDLRAP1, LEP, LILRA2, LILRB4, LOXL1, LRFN5, LRIG3, LRP2, LRRCC1, LRRTM1, LST1, LTBP2, LTBP4, LURAP1L, MACROH2A1, MAD2L2, MAFB, MAGI3, MAN1C1, MANBAL, MAP4K1, MC1R, MCM7, MCUB, MEF2A, MERTK, MEST, METRN, MFAP1, MFNG, MFSD1, MGAT1, MGST2, MPZL1, MS4A4A, MS4A4E, MS4A6A, MS4A7, MT-ATP6, MT-ATP8, MT-CO1, MT-CO3, MT1E, MT1M, MTSS2, MYO1C, MYO1F, NAB2, NBL1, NCAM1, NCBP3, NCF1, NCF2, NCKAP1L, NDRG2, NEDD4L, NEFL, NFAM1, NFIX, NGDN, NINJ2, NKG7, NOS2, NPAS3, NPC2, NPHP1, NR2F2, NRG2, NRN1, NRXN1, NT5C3B, NTHL1, NTNG2, NUCLEOLIN, NXPH4, ODAD4, OLFML3, ORAI2, OSM, OSTF1, OTUD1, OTULINL, PALD1, PAPPA, PATL1, PBX1, PCDH15, PCID2, PCK2, PDE7A, PDLIM1, PECAM1, PENK, PER3, PHF19, PHF21A, PIK3R5, PLBD1, PLCB2, PLCG2, PLCL2, PLRG1, PLXDC2, POLD2, POU6F1, PPP1R16B, PRAM1, PRKCB, PRKCD, PRKCE, PRR3, PRXL2B, PSD4, PSIP1, PSMC3IP, PSME1, PSME4, PSTPIP2, PTBP2, PTEN, PTK2B, PTMS, PTPN18, PTPN6, PTPRC, PTPRF, PTTG1, PUF60, PYCARD, RABL2A, RAD51B, RADIL, RARG, RARRES2, RASAL3, RASGEF1C, RASGRP2, RASGRP4, RASSF2, RBBP8, RBM15B, RCN3, RFTN2, RGS10, RGS19, RIN3, RIOX2, RNF141, RNF166, RTL8A, RTN1, S100A1, S100A13, S100A8, SAP30BP, SAP30L, SASH3, SAT1, SBSPON, SCAMP2, SCARA3, SCARB1, SCPEP1, SCUBE1, SELP, SEMA6B, SEPTIN6, SERPINB1, SERPINE2, SERPINF1, SFMBT2, SGSM3, SIGLEC10, SIGLEC9, SKAP2, SLA, SLAMF6, SLAMF8, SLC22A17, SLC25A45, SLC43A2, SLC4A11, SLC7A7, SLC7A8, SLC8B1, SLCO2B1, SLFN13, SLITRK5, SMAD7, SMAP2, SMC3, SMIM10, SMIM20, SMIM5, SND1, SORCS1, SOX15, SOX2, SP1, SP2, SPAG8, SPIDR, SPNS2, SPNS3, SPOCK2, SPTBN5, SPTLC3, SSC5D, SSR3, SSRP1, STARD13, STRA6, STXBP2, SULF2, SURF6, SUSD6, SVIL, SWAP70, SYK, SYMPK, SYNE2, SYNPO, SYP, TASL, TBC1D10C, TBC1D14, TBC1D16, TBC1D17, TBXAS1, TCEA1, TCF4, TCN2, TDRD3, TERF1, TESK2, TFCP2, TFEC, TGFB1I1, THBS4, THSD4, TIMP1, TLR2, TMC6, TMEM119, TMEM268, TMEM273, TMEM43, TMEM86A, TMTC2, TNFAIP2, TNXB, TOR2A, TP53I11, TPCN1, TPPP3, TRABD, TRIP10, TRUB1, TSPAN15, TTC7A, TTF1, TULP3, TWSG1, UCKL1, UIMC1, UPF3A, UPF3B, USP11, VAX2, VEGFA, VEZF1, VIM, VOPP1, VSIG4, VSIR, WAS, WBP4, WDFY4, WDR70, WDR81, WNT4, WNT5A, XKR4, YPEL2, YTHDC1, ZBTB10, ZBTB18, ZC4H2, ZCCHC3, ZCWPW1, ZDHHC24, ZEB2, ZFP62, ZFYVE21, ZMYND11, ZNF213, ZNF227, ZNF3, ZNF32, ZNF37A, ZNF385A, ZNF385C, ZNF423, ZNF467, ZNF471, ZNF512, ZNF536, ZNF595, ZNF638, ZNF704, ZNF711, ZNF775, ZSCAN22

Column: 41467_2023_40408_MOESM6_ESM.xlsx-Supplementary_Figure_14c-Supplementary_Figure_14c
Caption: Source Data
Genes (10): APOC1, APOD, APOE, EGR1, EGR2, GLI1, JUN, MPZ, SOX10, SOX6

Column: 41467_2023_40408_MOESM4_ESM.xlsx-3-Supplementary_Data_3_Differentially_expressed_genes_from_RNA-sequencing_of_immune-enriched_positive_vs_neural_crest_negative_schwannomas
Caption: RNA sequencing of HEI-193 cells ± radiotherapy (n = 3 independent cultures) (Supplementary Data **6**)  Supplementary Data 1-11
Genes (795): ABCA7, ABCB4, ABCC3, ABCG1, ABHD6, ABHD8, ABI3, ABR, ACP2, ACP5, ACRBP, ACSL5, ADA2, ADAM28, ADAMTSL3, ADAP2, ADCY7, ADGRA2, ADORA3, AKAP7, AKNA, AKR1B1, ALDH1A3, ALDH2, ALKBH2, ALOX5, ALOX5AP, AMPD3, ANGPTL2, ANKRD13B, ANKRD37, ANKS1A, ANKS3, ANO2, AOAH, AP1B1, APBB1IP, APOBR, APOC1, APOE, ARC, ARHGAP22, ARHGAP25, ARHGAP27, ARHGAP30, ARHGAP45, ARHGAP9, ARHGDIB, ARHGEF28, ARHGEF3, ARID3A, ARID5B, ARL5A, ARRB1, ARRB2, ASAH1, ASPA, ASPHD2, ATF3, ATP5MC3, ATP6V0B, B3GALT2, B4GALNT4, B4GALT6, BAD, BBOF1, BCL9L, BCS1L, BHLHE41, BIN2, BLCAP, BST1, BTBD6, BTK, C1QA, C1QB, C1QC, C1orf162, C1orf198, C1orf54, C2CD2L, C3, C3AR1, C5AR2, C6orf136, CAB39, CAMK1D, CAMTA1, CAPG, CARD11, CARD9, CASP10, CASP8, CASS4, CCDC146, CCDC59, CCDC69, CCDC88B, CCDC88C, CCL18, CCN2, CCNB1IP1, CCR5, CD163L1, CD300A, CD300C, CD300LF, CD302, CD37, CD4, CD48, CD53, CD84, CDC42EP5, CDC42SE2, CDH1, CDK5RAP2, CDKN2C, CDT1, CEP95, CFAP210, CFAP44, CHIT1, CHST11, CIZ1, CLDN1, CLEC12A, CLEC16A, CLIC2, CLIP2, CMIP, CMKLR1, CMTM4, CNN1, CNN3, COL16A1, COL21A1, COL4A3, COL4A4, COPG1, CORO1A, CORO2B, CPM, CPVL, CRACDL, CREB5, CRIM1, CSF1R, CSF2RA, CSF3R, CSPG4, CSTA, CTSB, CTSH, CTSS, CWC22, CXCL14, CYB5D2, CYBB, CYBC1, CYFIP1, CYP19A1, CYP2S1, CYRIB, CYTH1, CYTH4, DAB1, DAB2, DAGLB, DAPK1, DAPK3, DCAF12, DCDC2, DCUN1D3, DDIT3, DEF6, DENND1C, DENND2D, DENND3, DIO2, DLC1, DNAJB1, DNAJB5, DNAJC2, DNASE2, DNM2, DOCK2, DOCK4, DOCK8, DOK3, DONSON, DPEP2, DTX3, DUSP16, DUSP23, DUSP8, DYNC2I1, DYSF, E2F3, EBF4, ELF4, EMP1, ENAH, ENO2, ENTPD2, EOGT, EPB41, EPHB6, EPS8L2, ERBB3, ERF, ESPN, ESRRA, ETS1, ETV5, EVC2, EVI2A, EVI2B, EXTL1, FAM184A, FAM78A, FAM78B, FASTKD1, FBLN5, FBP1, FBXO41, FCER1G, FCGR2A, FCGR3A, FCHO1, FCRLB, FECH, FER, FERMT3, FFAR4, FGD3, FKBP14, FKBP7, FLI1, FLNA, FMR1, FNTB, FOSL1, FOXC1, FOXM1, FPR3, FSCN1, FUCA1, FUS, FXYD7, FYB1, GAB3, GBGT1, GBP1, GBP5, GDAP2, GDE1, GEM, GFRA3, GGA2, GIMAP1, GIMAP2, GIMAP4, GIMAP6, GIMAP7, GIMAP8, GIT2, GJC1, GLDN, GMIP, GNAI3, GNGT2, GNL1, GPBP1, GPR132, GPR162, GPR173, GPR34, GPR65, GPR82, GPSM1, GPSM3, GPX1, GRAMD1B, GRAP, GRAP2, GRB2, GRK2, GRK3, GSDME, GSR, GSTA4, H2BC11, H3-3B, HAVCR2, HCK, HCLS1, HELZ2, HERC6, HERPUD1, HEXA, HEY2, HHEX, HIRIP3, HLA-DMB, HLA-DPA1, HLA-DQB2, HMGB1, HNMT, HNRNPA1, HNRNPA3, HNRNPD, HNRNPDL, HNRNPM, HNRNPU, HRH2, HSPA6, HSPH1, HVCN1, ID4, IFI35, IFIH1, IFT88, IGF2, IGFBP2, IGSF6, IGSF9B, IKZF3, IL10RA, IL13RA1, IL15RA, IL17RA, IL18, IL2RA, IL2RG, IL7R, ILDR2, ILK, ILKAP, IMPA2, INPP4B, INPP5D, INSIG1, IPO13, IQCN, IQSEC2, IRAG2, IRF5, ISG15, ISG20, ITGA3, ITGAL, ITGAM, ITGB2, ITGB5, ITPR2, JPT1, JUN, JUND, KATNB1, KBTBD2, KCNAB2, KCNJ5, KCNMA1, KCNQ3, KHDRBS1, KLF10, KLF6, KLK7, KPNA3, KYNU, LAIR1, LAPTM5, LAT2, LCAT, LCP1, LDLR, LDLRAD4, LDLRAP1, LGALS3BP, LGALS9, LILRA1, LILRA2, LILRA4, LILRB4, LILRB5, LIMK1, LMNA, LMO2, LOC102724023, LONRF1, LPAR5, LPXN, LRCH4, LRFN5, LRRC24, LRRC25, LRRC75B, LRRC8C, LRRCC1, LRRFIP1, LSM10, LTA4H, LTB, LTBP4, LURAP1L, LYL1, LYZ, MAD2L2, MAFB, MAFF, MAMDC4, MAN1C1, MANEAL, MAP4K1, MAPKAPK3, MARS1, MCF2L, MCM7, MCMBP, MCRIP1, MCTP2, MED17, MEF2A, MERTK, METRN, MFGE8, MFNG, MGAT1, MGAT4A, MGAT5B, MGME1, MGST2, MIDEAS, MLLT1, MLLT3, MMP9, MNS1, MOK, MROH8, MRTFA, MS4A14, MS4A4A, MS4A4E, MS4A6A, MSI2, MTSS2, MUC3A, MYADM, MYO16, MYO1F, MYO7A, NAGK, NAGPA, NASP, NCBP3, NCF1, NCF2, NCF4, NCKAP1L, NDUFA8, NDUFAF8, NFAM1, NFIB, NFIX, NINJ2, NIPAL2, NIT2, NLGN2, NOS2, NPC2, NPIPA6, NPIPA7, NPL, NREP, NRROS, NRXN1, NT5C3A, NT5DC1, NUAK1, NUCKS1, NUDT11, OGA, ORAI2, OSBPL3, OSCAR, OSTF1, OTULINL, OXTR, P2RY13, P2RY8, PAK1, PALD1, PAQR6, PARP10, PARP6, PARP8, PARVB, PARVG, PATL1, PCED1B, PCID2, PDE7A, PDGFRB, PECAM1, PENK, PER3, PEX5, PGBD1, PHAF1, PHC1, PHEX, PHGDH, PICALM, PIGV, PIK3AP1, PIK3CD, PIK3R5, PILRA, PISD, PLA2G15, PLBD1, PLCB2, PLCG2, PLEKHG3, PLXDC2, PLXNC1, PLXND1, PNKD, PPARGC1B, PPP1R15A, PPP1R16B, PPP1R21, PPP6R1, PRAG1, PRAM1, PRC1, PRKCB, PRKCD, PRKCE, PRMT2, PROCR, PRR15, PRTFDC1, PSD4, PSIP1, PSME1, PSPC1, PTAFR, PTBP3, PTGS1, PTK2B, PTMS, PTPMT1, PTPN18, PTPN6, PTPRC, PTPRF, PUF60, PWP1, PYCARD, RAB15, RAB29, RAB37, RAPH1, RARRES2, RASAL3, RASD1, RASGEF1C, RASGRP2, RASGRP4, RASSF2, RASSF3, RBBP6, RBBP8, RBM47, RBMX, RBMXL1, RBP4, RC3H1, RCSD1, REEP4, RETSAT, RGS11, RGS19, RHBDF1, RHBDF2, RIN3, RNASE2, RNASE6, RNF141, RNF166, RNF44, ROR2, RPS6KA1, RSRC2, RTCB, RTN1, S100A1, SAP30BP, SASH3, SCAMP2, SCARB1, SCIMP, SCIN, SCUBE1, SDCBP, SDSL, SEL1L3, SELP, SELPLG, SEMA6D, SEPTIN6, SERINC2, SERPINA1, SERPINE2, SFMBT2, SFPQ, SGSH, SH3BP1, SH3GLB2, SH3TC1, SIGLEC10, SIGLEC8, SIGLEC9, SIRPA, SIRPB2, SKAP1, SKAP2, SLA, SLAMF6, SLC11A1, SLC18B1, SLC1A3, SLC22A17, SLC23A2, SLC29A3, SLC2A4RG, SLC31A1, SLC35B4, SLC35F6, SLC37A2, SLC38A12, SLC40A1, SLC43A2, SLC46A1, SLC4A11, SLC5A9, SLC6A6, SLC6A8, SLC75A1, SLC7A6, SLC7A7, SLC8A1, SLC8B1, SLC9A7, SLCO2A1, SLCO2B1, SLFN13, SMAD7, SMARCA1, SMARCD3, SNAPC5, SNX1, SNX10, SNX20, SORL1, SP2, SPAG8, SPI1, SPN, SPNS2, SPRN, SRF, SRSF3, SSBP2, SSC5D, SSH2, SSR3, ST14, ST6GAL1, ST8SIA4, STAC3, STAG3, STEAP3, STMN1, STMN3, STX2, STXBP2, SULT1C4, SUSD6, SVIL, SYK, SYMPK, SYNGR2, SYT6, TANGO2, TARBP2, TBC1D10C, TBC1D16, TBC1D17, TBC1D25, TBXAS1, TCEAL7, TCF7L1, TENT5A, TFEC, TGFA, TGFB1I1, THBS3, THEMIS2, THG1L, TIPE2, TLR2, TLR4, TLR5, TLR6, TLR7, TLR8, TMC6, TMC8, TMEM119, TMEM127, TMEM167A, TMEM223, TMEM250, TMEM268, TMEM51, TMEM63B, TMEM71, TMEM86A, TNC, TNFAIP2, TNFRSF10C, TNFRSF1B, TOR2A, TP63, TPCN1, TPST2, TRABD, TRAF3IP3, TRAPPC14, TREM2, TRPM2, TSC22D2, TSPAN14, TSPAN15, TTC7A, TTC9, TUBA1A, TWF2, TYMS, TYROBP, UBE3A, UCN2, UCP2, ULBP2, UNC119, USE1, USP11, VAMP8, VASH1, VAV1, VIM, VPS53, VSIG4, VSIR, WAS, WDFY4, WDR25, WDR77, WDR81, WDR90, WFS1, WNT5A, XKR4, YJU2, YPEL2, YTHDC1, ZBTB18, ZBTB21, ZBTB7B, ZC4H2, ZCCHC3, ZNF263, ZNF274, ZNF334, ZNF385A, ZNF385C, ZNF467, ZNF500, ZNF544, ZNF704, ZNF845, ZNFX1
